Gene lists read by software from the paper's tables and supplementary files (Rummagene). Names were converted to human gene symbols, whatever the organism studied; row order is not kept.

Genes (12): INSR KCNJ11 PPARG GSK3B TNF AKR1B1 MGAM GAA PYGM CDK4 PPARD DPP4
Column: 12906_2022_Article_3674.nxml--GQD_targets_for_diabetes
Caption: proliferation targets, 4 potential targets (PPARG, TNF, INSR, CDK4) were selected for GQD (Table **2**)  Targets of GQD and metforminIGF1RIRS1LEPSLC2A4TP53

Genes (5): TP53 SLC2A4 LEP IGF1R IRS1
Column: 12906_2022_Article_3674.nxml--Metformin_targets_for_diabetes
Caption: proliferation targets, 4 potential targets (PPARG, TNF, INSR, CDK4) were selected for GQD (Table **2**)  Targets of GQD and metforminIGF1RIRS1LEPSLC2A4TP53

Paper: PMC9301855
